Paper: PMC9436993
Source: Rummagene, which extracts columns of genes from supplementary tables. Genes are given as human symbols even where the study used another organism, and not in the table's order.

Column: 41598_2022_Article_19137.nxml--Target_protein_short_name
Caption: proteins involved in inflammation were unveiled via constructing a constituent-target (C-T) network (Supplementary Fig. S**2**)  Potential protein targets of L. camara constituentsAPPBCL2BRAFCD81CREB1CXCL12FLT3FOSIL2INSRJUNKITLPAR1LPAR2LPAR3LPAR4MAPK14MAPTMETMMP9PGFPIK3CGPLA2G2CPLA2G4BPLA2G5PPARAPRKCAPTGER2PTPN1PTPN6RELARPS6KA3SYKTLR2VEGFA
Genes (35): APP, BCL2, BRAF, CD81, CREB1, CXCL12, FLT3, FOS, IL2, INSR, JUN, KIT, LPAR1, LPAR2, LPAR3, LPAR4, MAPK14, MAPT, MET, MMP9, PGF, PIK3CG, PLA2G2C, PLA2G4B, PLA2G5, PPARA, PRKCA, PTGER2, PTPN1, PTPN6, RELA, RPS6KA3, SYK, TLR2, VEGFA
